Paper: PMC5071733
Gene lists read by software from the paper's tables and supplementary files (Rummagene). Names were converted to human gene symbols, whatever the organism studied; row order is not kept.

Column: CNCR-122-1836.nxml--Gene
Caption: We sequenced the entire coding region of **4**  Molecular Profile of Refractory Nonseminomatous Germ Cell Tumor of the Testis With a Yolk Sac Tumor PhenotypePTENEP300STK36ARID1ADSTERBB3LRP1BPBRM1CTNNB1BRIP1EP400PDE4DIPEGFRIGF1RUBR5MLL3AFF1ICKMTRR
Genes (19): ERBB3, MTRR, EP300, BRIP1, PTEN, UBR5, STK36, ARID1A, EGFR, LRP1B, CTNNB1, KMT2C, PBRM1, IGF1R, CILK1, EP400, DST, PDE4DIP, AFF1
